Gene lists read by software from the paper's tables and supplementary files (Rummagene). Names were converted to human gene symbols, whatever the organism studied; row order is not kept.

Genes (9): SMAP2 TMED3 ICAM3 RPL10L SOCS2 CTTN CCDC50 CYP1B1 CCL2
Column: fimmu-09-03011.nxml--Neonates

Genes (10): RPL10L PPIA FN1 UCHL1 PHB1 FGFR1 S1PR2 SFN PFN2 TOMM7
Column: fimmu-09-03011.nxml--Unnamed_3

Paper: PMC6305741
